Paper: PMC12561133
Source: Rummagene, which extracts columns of genes from supplementary tables. Genes are given as human symbols even where the study used another organism, and not in the table's order.

Column: biology-14-01338.nxml-Table_1-Gene_Name
Genes (30): PIK3R1, FLNA, PIK3CD, MRAS, TFDP1, MYC, MAD2L1, DUSP7, CDC16, CHEK1, MAP2K1, DUSP10, NFKBIA, PTK2, VAV1, RAC2, CDC6, CDC25B, MAPKAPK2, SOS1, GSK3B, NFKB1, JUN, ESPL1, DUSP1, PIK3CA, ROCK1, CDC42, CDK1, CDC45
